Paper: PMC7823571
Source: Rummagene, which extracts columns of genes from supplementary tables. Genes are given as human symbols even where the study used another organism, and not in the table's order.

Column: nutrients-13-00042.nxml--Gene_Name
Caption: and (5) cell structure and motility. Biochemical information about these proteins was summarized in **Table 5**  Biochemical information about proteins differentially expressed in the ileum of newborn pigletsPLSCR1ENDOGANXA6AATFHINT1VKORC1L1GSTZ1PEPCKOGDHPPP1R3DNDUFB6G6PC3PYGMGAPDHUNC93B1CDK9PTGESIL-6IFI44CCDC86HIST1H2BAMLST8TUBB4APLECPACSIN1GFAP
Genes (26): AATF, ANXA6, CCDC86, CDK9, ENDOG, G6PC3, GAPDH, GFAP, GSTZ1, H2BC1, HINT1, IFI44, IL6, MLST8, NDUFB6, OGDH, PACSIN1, PCK2, PLEC, PLSCR1, PPP1R3D, PTGES, PYGM, TUBB4A, UNC93B1, VKORC1L1
